Paper: PMC10350077 (part 5 of 6)
Gene lists read by software from the paper's tables and supplementary files (Rummagene). Names were converted to human gene symbols, whatever the organism studied; row order is not kept.

Column: media-3.xlsx-_Neuron_PPM1D_tr_Up_KEGG-Gene_Symbol
Genes (2432): AADAT, AAGAB, AARSD1, ABAT, ABCA3, ABCB7, ABHD16A, ABL1, ABL2, ABRAXAS2, ACAA1, ACAA2, ACADS, ACADVL, ACAT1, ACAT2, ACBD3, ACIN1, ACLY, ACO1, ACO2, ACOT1, ACOT7, ACOT9, ACOX3, ACP1, ACP2, ACSF2, ACSF3, ACSL3, ACSL4, ACSS2, ACTB, ACTBL2, ACTC1, ACTL6A, ACTL6B, ACTN2, ACTR10, ACTR2, ACTR3, ACVR2A, ACYP1, ADAM10, ADAM11, ADAP1, ADARB1, ADCY9, ADD1, ADD2, ADGRL3, ADH5, ADISSP, ADK, ADNP, ADO, ADPGK, ADPRHL1, ADPRS, ADRM1, ADSS2, AFAP1, AFDN, AGAP1, AGAP3, AGK, AGPAT1, AGPAT4, AGRN, AGTPBP1, AHDC1, AHSA1, AIDA, AIMP1, AIMP2, AIP, AK1, AK2, AK3, AKAP10, AKAP12, AKAP17A, AKAP8L, AKR1A1, AKR1B1, AKR1C2, AKR7A2, AKT1, AKT2, ALDH6A1, ALDH7A1, ALG5, ALYREF, AMN1, ANAPC4, ANAPC5, ANAPC7, ANK2, ANK3, ANKFY1, ANKHD1, ANKLE2, ANKRD13A, ANKRD28, ANKRD46, ANO8, ANP32A, ANP32B, ANXA1, ANXA3, ANXA5, ANXA6, AP1G1, AP1M1, AP2B1, AP2M1, AP3B1, AP3B2, AP3D1, AP3M1, APBA2, APEH, APEX1, API5, APOO, APOOL, APP, APPL2, AQR, ARF3, ARF5, ARF6, ARFGAP2, ARFGEF1, ARFGEF2, ARFIP1, ARHGAP12, ARHGAP17, ARHGAP21, ARHGAP23, ARHGAP33, ARHGAP35, ARHGAP39, ARHGDIA, ARHGEF10L, ARHGEF12, ARHGEF7, ARID3A, ARID3B, ARIH1, ARL1, ARL2BP, ARL3, ARL6IP1, ARL6IP4, ARL8B, ARMCX1, ARMCX3, ARPC1A, ARPC2, ARPC5, ARPC5L, ARPP19, ARRB2, ARSA, ASAP1, ASIC1, ASL, ASMTL, ASNS, ASPH, ASPSCR1, ATAD1, ATAD2B, ATCAY, ATE1, ATF7IP, ATG101, ATG16L1, ATG2B, ATG4B, ATG5, ATG7, ATL1, ATL2, ATL3, ATOX1, ATP1A2, ATP1A3, ATP2A2, ATP2B1, ATP2C1, ATP5F1A, ATP5F1B, ATP5F1C, ATP5F1D, ATP5PF, ATP6V0A1, ATP6V1A, ATP6V1B2, ATP6V1E1, ATP8A1, ATP8A2, ATP9A, ATRN, ATRX, ATXN2, ATXN2L, ATXN3, ATXN7L3B, AUP1, AVL9, B3GAT3, B4GALNT1, BABAM1, BABAM2, BACC1, BACH2, BAD, BAG1, BAG2, BAG5, BAG6, BANF1, BAZ1B, BAZ2B, BCAP29, BCAS3, BCCIP, BCL2L13, BCL7A, BCLAF1, BCR, BICD1, BIN1, BLMH, BLOC1S1, BLVRA, BMERB1, BMP1, BMS1, BNIP3L, BORCS7, BPGM, BPNT1, BRAF, BRAP, BRD1, BRD3, BRK1, BRSK1, BSCL2, BSDC1, BTAF1, BTF3, BUD31, BZW2, C11orf68, C12orf57, C19orf25, C1QBP, C1orf122, C5orf22, C6orf120, CACNA2D1, CACNA2D2, CACNB3, CACYBP, CADM4, CADPS, CALB2, CALD1, CALM3, CALR, CALU, CAMK1D, CAMK2B, CAMK2G, CAMK4, CAMKK2, CAMKV, CAMSAP1, CAMSAP3, CAND1, CANX, CAP1, CAP2, CAPN2, CAPN5, CAPZA1, CAPZA2, CAPZB, CARHSP1, CARMIL2, CASP3, CASTOR2, CBFB, CBL, CBX1, CBX3, CBX5, CCDC12, CCDC127, CCDC184, CCDC25, CCDC43, CCDC50, CCDC6, CCDC91, CCDC97, CCNY, CCT2, CCT3, CCT5, CCT6A, CCT7, CCT8, CCZ1B, CD200, CD276, CD81, CD99, CDC123, CDC16, CDC42BPA, CDC42BPB, CDC42SE2, CDC50A, CDC5L, CDH13, CDH4, CDK1, CDK17, CDK5, CDK5RAP3, CDK9, CDKN1B, CEBPZ, CELF1, CELF2, CELF4, CELSR3, CENPA, CEP170, CETN2, CFAP36, CFAP410, CFDP1, CFL1, CFL2, CGGBP1, CHAMP1, CHCHD1, CHCHD3, CHD2, CHD4, CHERP, CHL1, CHLSN, CHMP4B, CHMP6, CHORDC1, CHST12, CHTOP, CHURC1, CILP2, CIRBP, CISD1, CKAP5, CKB, CLASP1, CLASP2, CLCN3, CLCN6, CLGN, CLIC4, CLINT1, CLIP1, CLIP2, CLN5, CLN6, CLPB, CLPP, CLSTN3, CLTCL1, CMAS, CMIP, CMPK1, CNDP2, CNIH4, CNN2, CNN3, CNNM4, CNOT1, CNOT11, CNOT12, CNOT2, CNOT7, CNOT9, CNP, CNPY2, CNPY3, CNR1, CNRIP1, CNTFR, CNTN4, CNTNAP1, CNTNAP2, COA4, COASY, COG3, COG4, COL26A1, COL6A1, COMMD1, COMMD5, COMMD6, COPA, COPB1, COPE, COPG1, COPG2, COPS2, COPS4, COPS5, COPS6, COPS7A, COPS8, COPZ1, COQ6, COQ8A, CORO1B, CORO1C, CORO2B, CORO7, COTL1, COX15, COX17, COX20, COX4I1, COX5B, COX6A1, COX6B1, COX7A2L, CPD, CPE, CPEB4, CPNE3, CPSF2, CPSF6, CPVL, CRABP2, CRAT, CRBN, CRELD1, CRKL, CRNKL1, CROCC, CROCC2, CRTAP, CRYZL1, CSE1L, CSNK1A1, CSNK1D, CSNK2A1, CSNK2A2, CSNK2B, CSTB, CSTF1, CSTF2, CSTF2T, CSTF3, CTBP1, CTH, CTNNA1, CTNNA2, CTNNB1, CTNNBIP1, CTNND1, CTNND2, CTPS1, CTPS2, CTR9, CTSA, CTSB, CTSZ, CTTN, CUL1, CUL2, CUL3, CUL4B, CUTA, CWC15, CWF19L1, CXADR, CYB5B, CYFIP2, CYLD, CYRIB, CYTH1, CZIB, DAAM1, DACH1, DAP3, DAPK1, DARS1, DAXX, DBI, DBN1, DBNL, DBR1, DCAF1, DCK, DCLK2, DCP1A, DCPH1, DCPS, DCTN1, DCTN2, DCUN1D3, DCXR, DDAH2, DDHD1, DDI2, DDT, DDX1, DDX17, DDX19B, DDX23, DDX24, DDX39A, DDX39B, DDX3Y, DDX46, DDX5, DENND1A, DENND2A, DENR, DGKE, DGKI, DGKZ, DHRS13, DHRS7, DHRS7B, DHTKD1, DHX15, DHX29, DHX36, DHX38, DHX57, DHX9, DIABLO, DICER1, DIDO1, DIP2A, DIP2B, DIP2C, DIS3L2, DISP2, DKC1, DLAT, DLD, DLG4, DLGAP4, DLL3, DNAJA1, DNAJB11, DNAJB12, DNAJB2, DNAJC10, DNAJC12, DNAJC13, DNAJC6, DNAJC8, DNAJC9, DNM1, DNM1L, DNM2, DNM3, DNMT3A, DNPEP, DOCK11, DOCK4, DOCK7, DPP7, DPY19L3, DPY30, DPYSL3, DPYSL4, DPYSL5, DRAP1, DRG2, DST, DTX3, DTYMK, DUSP3, DYNC1H1, DYNC1I2, DYNLL1, DYNLL2, DYNLRB1, DYNLT1, DYNLT3, ECH1, ECHS1, ECI1, EDF1, EEA1, EEF1A2, EEF2, EFHD2, EFL1, EFNB3, EFR3B, EGLN1, EHBP1, EHD1, EHMT2, EI24, EIF1, EIF1AY, EIF2A, EIF2AK2, EIF2B2, EIF2B4, EIF2S3, EIF3B, EIF3C, EIF3D, EIF3E, EIF3F, EIF3G, EIF3J, EIF3K, EIF3M, EIF4A1, EIF4A2, EIF4A3, EIF4B, EIF4E, EIF4ENIF1, EIF4G1, EIF4G2, EIF4H, EIF5A, EIF5B, EIF6, EIPR1, ELAC2, ELAPOR2, ELAVL1, ELAVL3, ELMOD2, ELOA, ELOB, ELOC, ELP1, ELP2, EMC2, EMC3, EML2, EML4, ENAH, ENGASE, ENO1, ENO3, ENPP4, EP300, EPB41L3, EPHA4, EPHA5, EPHB2, EPHX1, EPM2AIP1, EPN1, EPRS1, EPS15L1, ERAP1, ERC2, ERGIC1, ERH, ERLEC1, ERLIN2, ERP44, ESD, ESYT2, ETF1, ETNK1, EVL, EWSR1, EXOC1, EXOC2, EXOC3, EXOC4, EXOC5, EXOC6, EXOC6B, EXOC7, EXOC8, EXOG, EXOSC1, EXOSC4, EXOSC5, EXOSC6, EZR, F11R, FAAP100, FABP3, FABP5, FABP7, FADS2, FAF1, FAF2, FAHD2A, FAM107B, FAM114A2, FAM168A, FAM171A2, FAM171B, FAM219A, FAM234A, FAM50A, FAM76B, FAM89B, FARP1, FARSA, FASN, FASTKD4, FASTKD5, FAT1, FAT3, FBL, FBLL1, FBXL2, FBXO42, FBXO7, FBXW11, FBXW9, FDXR, FH, FHIP2A, FHL1, FIP1L1, FIS1, FKBP10, FKBP1A, FKBP2, FKBP3, FKBP4, FLAD1, FLNC, FLYWCH2, FMC1, FMN2, FN3K, FNBP1L, FNDC3A, FNTA, FRG1, FRMD5, FSD1, FTL, FTO, FTSJ1, FUBP3, FUCA2, FUNDC2, FUS, FXR2, FYTTD1, G3BP1, G6PD, GAA, GAB2, GABPA, GADD45GIP1, GAK, GALE, GALK1, GALNS, GALNT1, GALNT16, GALNT2, GALNT7, GAMT, GANAB, GAPDH, GAPVD1, GART, GATAD2A, GATD1, GATM, GBF1, GCAT, GCLC, GCN1, GDAP1L1, GDI1, GDI2, GDPD1, GET4, GFER, GFOD1, GFPT2, GFRA1, GFRA2, GFUS, GGA1, GGH, GGPS1, GGT7, GID8, GIT1, GKAP1, GLDC, GLG1, GLIPR2, GLMN, GLO1, GLRX, GLRX3, GLRX5, GLS, GLUD1, GLUL, GLYR1, GMDS, GMIP, GMPR2, GMPS, GNA13, GNAI3, GNAS, GNAT3, GNB4, GNE, GNG2, GNG3, GNG7, GNL1, GNPAT, GNPDA1, GOLGA7, GOLGA7B, GOPC, GOT2, GPAA1, GPC6, GPCPD1, GPD2, GPHN, GPI, GPM6A, GPM6B, GPR107, GPR180, GPRASP2, GPRIN3, GPX4, GRAMD4, GRB2, GRHPR, GRIA2, GRID1, GRIPAP1, GRK5, GRK6, GRM2, GSKIP, GSN, GSPT1, GSR, GSS, GSTCD, GSTK1, GTF2A1, GTF2F1, GTF2I, GTF3C1, GTF3C4, GTF3C5, GUCY1A2, GUCY1B1, GYG1, H1-0, H1-10, H1-4, H2AC6, H2AZ2, H2BC26, H3-7, HADHA, HADHB, HAGH, HARS1, HBS1L, HCCS, HCFC1, HCN4, HDAC2, HDGF, HDGFL3, HDLBP, HEATR3, HEATR6, HEBP1, HECW2, HERC1, HEXA, HEXIM1, HGS, HIBADH, HIBCH, HINT2, HIP1, HIP1R, HK1, HLA-A, HM13, HMG20A, HMGB1, HMGB2, HMGCL, HMGCS1, HMGN2, HMOX2, HNRNPA0, HNRNPA1, HNRNPA2B1, HNRNPA3, HNRNPC, HNRNPDL, HNRNPF, HNRNPH2, HNRNPH3, HNRNPK, HNRNPL, HNRNPLL, HNRNPM, HNRNPR, HNRNPU, HNRNPUL1, HNRNPUL2, HOMER1, HOMER3, HP1BP3, HPCA, HPCAL4, HPRT1, HRAS, HRC, HSD17B10, HSD17B12, HSD17B7, HSD17B8, HSDL1, HSP90AA1, HSP90AB1, HSPA1B, HSPA8, HSPA9, HSPB1, HSPBP1, HSPH1, HTATSF1, HTT, HUWE1, IARS2, IDE, IDH2, IDH3A, IDI1, IDS, IFIT5, IFT25, IGF2BP1, IGF2R, IGFBP2, IGSF8, IK, ILF2, ILF3, ILKAP, IMP3, IMPDH2, INPP4A, IPO5, IPO7, IPO9, IRF2BP1, ISCU, ISOC1, IST1, ISYNA1, ITCH, ITFG1, ITGA3, ITPA, ITSN1, JAKMIP2, JAM3, JPT1, JPT2, KALRN, KARS1, KAT7, KATNB1, KBTBD2, KCTD10, KCTD7, KDM1A, KDM4B, KGD4, KHDRBS1, KHDRBS3, KHSRP, KIAA0930, KIAA1191, KIAA1549, KIDINS220, KIF1A, KIF21B, KIF2A, KIF3B, KIF4B, KIF5B, KIF5C, KIFAP3, KIRREL1, KLC1, KLC2, KLC4, KLHL42, KNTC1, KPNA1, KPNA3, KPNA4, KPNA5, KPNA6, KPNA7, KPNB1, KRAS, KRT19, KRT2, KTN1, KYAT3, LAMC1, LAMTOR3, LAMTOR5, LANCL2, LARP1, LARP1B, LARS1, LARS2, LASP1, LBR, LCMT1, LCOR, LDB1, LDHA, LDHAL6B, LEMD2, LEMD3, LETM1, LIG3, LIG4, LIMD2, LIMK1, LIN28B, LIN7A, LINGO1, LIPA, LIPG, LLGL1, LMAN2, LMAN2L, LMBRD2, LMF2, LMNB1, LMNB2, LMO3, LNPEP, LONP1, LONP2, LPCAT3, LPCAT4, LPP, LRCH2, LRFN1, LRP1, LRRC40, LRRC59, LRRFIP2, LRWD1, LSM14B, LSM2, LSM3, LSM6, LTA4H, LUC7L, LUC7L2, LYN, LYPLA2, LYPLAL1, LZTR1, MAB21L2, MACF1, MACROD1, MACROH2A1, MACROH2A2, MADD, MAGED1, MAGOH, MAN2B1, MANBA, MANBAL, MAP1A, MAP1B, MAP1S, MAP2K4, MAP3K7, MAP4, MAP4K3, MAP4K4, MAP4K5, MAP7D1, MAPK1, MAPK10, MAPK12, MAPK3, MAPK8, MAPK8IP3, MAPK9, MAPKAPK2, MAPRE1, MAPRE2, MARK1, MARK3, MARS1, MAST1, MAT2B, MATR3, MAX, MAZ, MBD1, MBD3, MBLAC2, MBOAT7, MCAM, MCF2L, MCFD2, MCM2, MCM7, MCRIP1, MCTS1, MDC1, MDGA1, MDK, MEAK7, MECR, MED18, MEGF8, MEPCE, MEST, METTL3, MEX3A, MFAP1, MFF, MFGE8, MFN1, MGRN1, MICAL1, MICALL1, MIEN1, MINK1, MLH1, MLLT11, MLYCD, MMAB, MMP15, MOB1B, MOB4, MOGS, MON1B, MORC2, MORC3, MORF4L1, MPC2, MPI, MPP1, MPP3, MPST, MPV17L2, MPZL1, MRFAP1, MROH1, MRPL1, MRPL10, MRPL11, MRPL12, MRPL13, MRPL18, MRPL2, MRPL21, MRPL22, MRPL27, MRPL3, MRPL30, MRPL46, MRPL50, MRPL57, MRPL9, MRPS10, MRPS12, MRPS16, MRPS18C, MRPS21, MRPS24, MRPS27, MRPS33, MRPS34, MRPS5, MRPS6, MRPS9, MRTFB, MRTO4, MSANTD2, MSI1, MSN, MT1F, MT1X, MTAP, MTDH, MTFP1, MTG1, MTHFD1, MTHFR, MTIF3, MTMR12, MTMR2, MTMR3, MTMR7, MTMR9, MTOR, MTPN, MTREX, MTX2, MVP, MXRA7, MYCBP, MYCBP2, MYEF2, MYG1, MYH10, MYH11, MYH14, MYL12B, MYO18A, MYO3B, MYO5A, MZT2B, NAA10, NAA30, NAA40, NACA, NACA2, NACC1, NAE1, NAGA, NAGK, NAGLU, NAMPT, NANP, NANS, NAP1L1, NAP1L4, NAPA, NAPG, NARS1, NAT14, NAV1, NAXD, NBEA, NCAPD2, NCAPG, NCBP1, NCBP2, NCBP2AS2, NCBP3, NCDN, NCK1, NCK2, NCOA5, NCS1, NCSTN, NDRG1, NDRG3, NDRG4, NDUFA10, NDUFA11, NDUFA12, NDUFA13, NDUFA5, NDUFA6, NDUFAB1, NDUFAF2, NDUFAF4, NDUFAF7, NDUFAF8, NDUFB10, NDUFB4, NDUFB6, NDUFB7, NDUFC2, NDUFS2, NDUFS4, NDUFS8, NDUFV2, NECAP1, NEDD4L, NEDD8, NEFH, NEK1, NEK9, NELFE, NEMF, NEO1, NES, NEUROG2, NFASC, NFU1, NGFR, NHEJ1, NHERF2, NHLRC2, NIBAN2, NIF3L1, NIFK, NIPBL, NIPSNAP1, NIPSNAP3A, NLGN4X, NMT2, NNT, NOC3L, NOC4L, NOCT, NOL9, NOMO1, NONO, NOP56, NOSIP, NOVA2, NPDC1, NPEPPS, NPLOC4, NPM3, NRBP1, NRCAM, NRF1, NRP1, NRXN2, NSD2, NSF, NSFL1C, NSG2, NT5C2, NTPCR, NTS, NUBP1, NUBP2, NUBPL, NUCB2, NUDC, NUDCD1, NUDT11, NUDT14, NUDT15, NUDT16, NUDT21, NUDT3, NUDT4, NUDT5, NUFIP2, NUMB, NUMBL, NUP107, NUP153, NUP155, NUP160, NUP210, NUP214, NUP35, NUP50, NUP85, NUP93, NUTF2, NVL, NYAP1, OCIAD1, OCRL, ODR4, OGA, OGFR, OGT, OLA1, ONECUT3, OPA1, OPTN, ORC4, ORMDL1, ORMDL3, OS9, OSBPL11, OSBPL1A, OSBPL5, OSBPL8, OSCP1, OSGEP, OTUB1, OXSR1, P2RX3, PA2G4, PABPC1, PABPN1, PACS1, PACS2, PAF1, PAFAH1B1, PAFAH1B2, PAICS, PAK2, PAK3, PAK4, PALM, PALM2AKAP2, PALS2, PAM, PANK2, PAPSS1, PARD6B, PARK7, PARN, PARP1, PBDC1, PC, PCBD1, PCBD2, PCBP1, PCBP4, PCDH17, PCDH9, PCDHA8, PCDHB5, PCDHGB6, PCK2, PCLO, PCMT1, PCNP, PCP4, PCSK1N, PCYOX1, PCYOX1L, PDCD10, PDCD11, PDCD2L, PDCD4, PDCD5, PDCD6IP, PDCL, PDE12, PDE1A, PDE4DIP, PDE6D, PDHB, PDHX, PDIA4, PDIA5, PDK1, PDK3, PDPK1, PDS5B, PDXDC1, PDXK, PEA15, PEBP1, PEG10, PELP1, PES1, PEX19, PFAS, PFDN2, PFDN5, PFDN6, PFKFB2, PFKL, PFKM, PFKP, PFN1, PFN2, PGAP1, PGAP4, PGK1, PGM2, PGP, PHACTR4, PHAF1, PHAX, PHC2, PHF14, PHF5A, PHGDH, PHLDB1, PHOX2B, PHPT1, PI4KA, PIGS, PIK3C2B, PIK3C3, PIK3CA, PIK3R4, PIN1, PIN4, PIP4K2A, PIP4K2B, PIP4K2C, PIP5K1C, PITPNB, PITRM1, PJA2, PKIG, PKLR, PKM, PKN1, PLA2G15, PLAA, PLBD2, PLCB1, PLCG1, PLCL1, PLCL2, PLEKHA5, PLGRKT, PLIN3, PLPBP, PLPP6, PLPPR1, PLRG1, PLS3, PLSCR3, PLXNA1, PLXNA3, PMM2, PNN, PNP, PNPLA8, PNPT1, POFUT1, POGZ, POLB, POLDIP2, POLR1C, POLR1D, POLR2A, POLR2B, POLR2C, POLR2E, POLR2G, POLR2I, POLR2L, POLR2M, POMK, POP7, POR, POU2F1, POU3F2, PPA1, PPA2, PPCS, PPDPF, PPIA, PPIB, PPIF, PPIG, PPIH, PPIL3, PPM1E, PPM1G, PPM1H, PPM1L, PPME1, PPOX, PPP1CA, PPP1R12A, PPP1R17, PPP1R18, PPP1R37, PPP1R7, PPP1R8, PPP2CA, PPP2R1A, PPP2R5B, PPP2R5D, PPP3CA, PPP3CB, PPP3R1, PPP4C, PPP4R1, PPP4R2, PPP6C, PPP6R2, PPP6R3, PPT1, PRDX1, PREB, PREP, PREPL, PREX1, PRKAB1, PRKACB, PRKCB, PRKCD, PRKCE, PRKCG, PRKDC, PRKG1, PRKX, PRMT1, PRODH, PRP4K, PRPF19, PRPF38B, PRPF39, PRPF4, PRPF8, PRPS1, PRPSAP1, PRPSAP2, PRRC1, PRRC2B, PRRT1, PRSS23, PRTFDC1, PRUNE1, PSAP, PSD2, PSD3, PSEN1, PSIP1, PSMA1, PSMA2, PSMA3, PSMA6, PSMB2, PSMB3, PSMB5, PSMB7, PSMC1, PSMC3, PSMC4, PSMC5, PSMD11, PSMD12, PSMD14, PSMD2, PSMD3, PSMD4, PSMD6, PSMD7, PSMD8, PSMD9, PSME1, PSME2, PSMG2, PSPC1, PSPH, PTBP1, PTBP2, PTCD3, PTGFRN, PTGR1, PTK2, PTK7, PTMS, PTPN1, PTPN5, PTPRF, PTRHD1, PTTG1IP, PUDP, PUF60, PURB, PWP2, PXN, PYCR3, PYGB, PYGL, PYGM, PYM1, QARS1, QDPR, QPRT, QRICH1, QTRT1, RAB11FIP2, RAB12, RAB18, RAB21, RAB2B, RAB30, RAB33A, RAB39A, RAB3C, RAB3D, RAB3GAP1, RAB3GAP2, RAB4A, RAB6B, RAB7A, RAB8B, RAB9A, RABEP1, RABGAP1L, RABGEF1, RABGGTA, RABIF, RABL2B, RABL6, RACK1, RAE1, RAI14, RALGAPA1, RALYL, RAN, RANBP3, RANBP9, RANGAP1, RAP1B, RAP1GAP, RAP1GDS1, RAPGEF1, RARS1, RASA1, RASAL2, RASSF2, RBBP4, RBBP9, RBM12, RBM12B, RBM17, RBM22, RBM25, RBM3, RBM33, RBM42, RBM4B, RBM6, RBM7, RBM8A, RBMX, RBP1, RBSN, RCC1L, RCL1, RCN1, RCOR2, RDX, REEP1, RELCH, RELL1, REM2, REPIN1, REPS1, RETREG2, RGMA, RGPD3, RGS10, RGS12, RHOA, RIMS1, RIMS3, RIPOR1, RMDN1, RMDN3, RMND1, RNF113A, RNF123, RNF170, RNF20, RNF214, RNF220, RNF7, RNGTT, RNH1, RNPS1, RO60, ROBO1, ROBO2, ROCK2, ROR2, RP2, RPA1, RPA2, RPAP1, RPL10A, RPL12, RPL14, RPL17, RPL21, RPL23, RPL23A, RPL26, RPL27A, RPL29, RPL3, RPL30, RPL32, RPL36, RPL36AL, RPL37A, RPL38, RPL4, RPL5, RPL7L1, RPLP0, RPLP2, RPN1, RPP30, RPS10, RPS12, RPS15, RPS17, RPS21, RPS26, RPS28, RPS3, RPS3A, RPS4X, RPS5, RPS6KB1, RPTOR, RRM1, RRM2B, RRP1, RRP8, RSF1, RSRC2, RTCB, RTF1, RTN4, RTRAF, RUFY1, RUFY3, RUNDC3A, RUSF1, RUVBL1, S100A10, S100A11, S100A13, SAE1, SALL2, SAMD1, SAMM50, SAP30BP, SARAF, SARS1, SART1, SART3, SBF1, SBNO1, SC5D, SCAF1, SCAF4, SCAMP1, SCAMP2, SCAPER, SCARB2, SCD5, SCFD2, SCG3, SCLY, SCML2, SCN2A, SCN3A, SCRIB, SCRN1, SCYL2, SDCBP, SDHA, SDR39U1, SEC11C, SEC13, SEC16A, SEC23A, SEC23B, SEC24A, SEC24B, SEC24C, SEC31A, SEC63, SEH1L, SELENOF, SELENOI, SEMA4C, SEMA6D, SEPHS1, SEPHS2, SEPTIN11, SEPTIN2, SEPTIN6, SEPTIN8, SEPTIN9, SERPINB1, SERPINH1, SESN2, SETMAR, SEZ6L2, SF1, SF3A1, SF3A3, SF3B2, SF3B3, SF3B6, SFPQ, SGPL1, SGTA, SH3GL1, SH3GLB1, SH3GLB2, SH3KBP1, SH3PXD2B, SHANK1, SHMT2, SHOC2, SHPK, SHTN1, SIAE, SKIC3, SKIC8, SKP1, SLC12A7, SLC16A1, SLC17A6, SLC1A2, SLC1A4, SLC25A10, SLC25A13, SLC25A24, SLC25A32, SLC25A33, SLC27A4, SLC30A7, SLC39A10, SLC39A6, SLC39A9, SLC43A2, SLC4A1AP, SLC4A8, SLC8A2, SLK, SLTM, SMAP1, SMARCA1, SMARCA5, SMARCAD1, SMARCB1, SMARCC1, SMARCD1, SMARCD2, SMARCE1, SMC1A, SMC3, SMPD3, SMPD4, SMU1, SMYD3, SMYD5, SNAP25, SNAPIN, SNF8, SNRNP200, SNRNP40, SNRNP70, SNRPA1, SNRPC, SNRPD1, SNRPD3, SNRPE, SNRPF, SNX1, SNX17, SNX18, SNX3, SNX30, SNX4, SPAG9, SPAST, SPATA33, SPECC1L, SPIN1, SPRYD7, SPTBN1, SPTBN2, SPTBN4, SPTLC2, SRCIN1, SRGAP3, SRM, SRP14, SRP68, SRP9, SRPK2, SRPRA, SRPRB, SRR, SRRM1, SRRM2, SRSF1, SRSF10, SRSF11, SRSF2, SRSF5, SRSF7, SRSF8, SRSF9, SS18, SS18L1, SSB, SSR1, SSR4, SST, ST13, STAM, STAM2, STAMBP, STAT1, STAT5B, STAU1, STAU2, STIP1, STK24, STK39, STON2, STRAP, STRBP, STT3A, STT3B, STUB1, STX1A, STX1B, STX2, STXBP1, STXBP3, STXBP5, SUB1, SUCLA2, SULF2, SULT4A1, SUMO2, SUN2, SUPT5H, SUPT6H, SUPV3L1, SURF1, SV2B, SVBP, SVIL, SVIP, SYAP1, SYN1, SYN2, SYN3, SYNCRIP, SYNE2, SYNJ1, SYNJ2BP, SYP, SYT1, SYT11, SYT3, SYVN1, TAB1, TAB3, TACC2, TACO1, TAF10, TAF15, TAGLN, TAGLN2, TAGLN3, TAMM41, TAOK2, TAPT1, TARBP2, TATDN1, TAX1BP3, TBC1D10B, TBC1D13, TBC1D22A, TBC1D24, TBC1D7, TBC1D9, TBC1D9B, TBCA, TBCD, TBCEL, TBK1, TBL2, TCAF1, TCEAL3, TCEAL4, TCEAL5, TCERG1, TCF20, TCF25, TCOF1, TCP1, TCP11L1, TDRKH, TECPR1, TECPR2, TENM2, TENM4, TEPSIN, TERF2, TERF2IP, TFCP2, TFG, TFIP11, TGFBR1, TGM2, TGOLN2, THOC1, THOC2, THOC3, THOC6, THOP1, THRAP3, THSD7A, THSD7B, THUMPD1, TIGAR, TIMM10, TIMM29, TIMM44, TIMM8A, TIMP2, TIPRL, TJP1, TKFC, TLN2, TM9SF2, TMA16, TMED5, TMEFF1, TMEFF2, TMEM11, TMEM120B, TMEM132A, TMEM181, TMEM245, TMEM41B, TMEM63B, TMEM65, TMEM70, TMOD3, TMPO, TMSB4X, TMX4, TNC, TNPO1, TNPO2, TNPO3, TOLLIP, TOM1, TOMM40, TOMM6, TOMM70, TOP1, TOP2A, TOP2B, TOR1AIP1, TOX4, TP53BP1, TP53I3, TPD52L2, TPI1, TPM2, TPM3, TPP1, TPPP, TPPP3, TPR, TPT1, TRA2B, TRAF3, TRAF6, TRAFD1, TRAPPC11, TRAPPC12, TRAPPC4, TRAPPC6B, TRAPPC8, TRIAP1, TRIM2, TRIM27, TRIM28, TRIM33, TRIP13, TRMT1, TRMT10C, TRMT1L, TRPV2, TRRAP, TSC22D1, TSEN15, TSEN34, TSFM, TSG101, TSLIG3B, TSN, TSPAN14, TSPAN31, TSPAN7, TSR2, TST, TTC21B, TTC28, TTC5, TTC7B, TTC9, TTC9C, TTLL12, TUBA4A, TUBAL3, TUBB2A, TUBB3, TUBB4B, TUBB8, TUBG1, TUBGCP3, TUFM, TWF2, TXLNA, TXN, TXN2, TXNDC12, TXNL4A, TXNRD1, U2AF1, U2AF2, U2SURP, UBA1, UBA3, UBA5, UBA6, UBAP2L, UBASH3B, UBE2C, UBE2E3, UBE2F, UBE2G1, UBE2G2, UBE2H, UBE2K, UBE2L3, UBE2M, UBE2O, UBE2Q1, UBE2S, UBE2V1, UBE2V2, UBE2Z, UBE3A, UBL5, UBLCP1, UBQLN1, UBQLN2, UBQLN4, UBR3, UBR4, UBR5, UBTF, UBXN1, UBXN4, UBXN6, UBXN7, UCHL1, UCHL5, UFL1, UFSP2, UGGT1, UGP2, UNC119, UNC13B, UNC5C, UNK, UPF1, UPRT, UQCC1, UQCC2, UQCC6, UQCRC1, UQCRFS1, URM1, UROD, USF2, USO1, USP10, USP11, USP13, USP15, USP19, USP24, USP30, USP33, USP39, USP4, USP46, USP47, USP5, USP7, USP9X, USP9Y, UTP6, VAMP2, VAMP4, VAPA, VAPB, VARS1, VASH1, VASP, VAT1, VAV2, VAV3, VCL, VCP, VCPIP1, VDAC3, VEZF1, VEZT, VGF, VHL, VPS11, VPS13C, VPS16, VPS25, VPS26A, VPS26B, VPS26C, VPS33A, VPS35, VPS37A, VPS37B, VPS37C, VPS39, VPS41, VPS45, VPS52, VPS8, VTI1B, VWA8, WAPL, WARS1, WARS2, WASF2, WASHC2A, WASHC4, WBP11, WDFY3, WDR1, WDR11, WDR13, WDR26, WDR33, WDR4, WDR44, WDR45B, WDR47, WDR48, WDR5, WDR7, WDR82, WIPI2, WNK2, WNK3, WRNIP1, WTAP, XKR7, XPO7, XRCC4, XRCC5, XRCC6, XRN2, YES1, YIPF5, YKT6, YLPM1, YPEL5, YTHDF1, YTHDF2, YTHDF3, YWHAG, YY1, ZC3H11A, ZC3H15, ZC3H4, ZC3H7A, ZC3HAV1, ZFAND5, ZFYVE27, ZKSCAN8, ZMAT2, ZMIZ1, ZMPSTE24, ZMYM2, ZMYM3, ZMYM4, ZNF24, ZNF32, ZNF423, ZNF445, ZNF532, ZNF543, ZNF569, ZNF579, ZNF618, ZNF830, ZNRF2, ZW10, ZYG11B, ZZEF1
